Source: Rummagene, which extracts columns of genes from supplementary tables. Genes are given as human symbols even where the study used another organism, and not in the table's order.

Genes (312): PRKCH, TOB1, KLRC1, SGK1, HSP90AA1, CD79A, CDC25B, H2AC6, KLRF1, MPEG1, NFKBIA, RPL30, OGA, CYB561A3, AREG, KLRD1, ACAP1, AFF3, RPL32, G0S2, COL19A1, MGAT4A, PDIA4, ABLIM1, TCF7, RPL39, HERPUD1, HLA-DQA2, TNFRSF4, ACRBP, HSPA5, PTGDR, TCF4, CCNH, LRP1, PDE4D, SPARC, MYCBP2, CD69, IFITM3, EML4, FCRL6, PSMB10, PLEK, PPP1R14B, RPL19, KDM5A, TUBA1A, NT5C3A, MATK, NBPF14, HLA-F, FCGR2A, SAT1, USP10, KIF2A, TSPYL2, OXNAD1, EMP3, RPL11, PAIP2, VIM, NDFIP1, ETS1, PYHIN1, GATA3, TSPAN13, RACK1, ATP5ME, S100A9, TUBB1, CD96, MAX, RORA, ANXA6, SEC11C, MT-CO1, ODC1, FYB1, S100A12, NCF1, RAP1B, SYTL3, S1PR1, USP15, MT-ATP6, TMSB10, MYL6, SH2D1B, ASCL2, INPP4B, IRF7, OAS1, JMJD1C, SNX3, C19orf33, PNRC1, ATF7IP, VPREB3, PPP2R5C, ITGAX, CSTB, OCIAD2, RASAL3, NELL2, RPS11, CCDC107, UBE2L6, PDE3B, TAF1D, LILRB1, DDIT4, S100A6, CTSD, ITGAL, PDCD4, TNFAIP3, SYTL1, INSIG1, PIK3IP1, PLAAT4, RPS6KA4, CLEC4C, GNG11, GZMM, PSAP, PCED1B, BRD2, IFITM2, BCL2, TSHZ2, HLA-DRB1, MARCKSL1, LTB, MT-ND4, BIRC3, DENND2D, EOMES, XBP1, TESPA1, TNFRSF17, MT-ND2, IMP3, CD53, APOC1, TRABD2A, C5AR1, KMT2E, CD37, S100A8, SRGN, TSC22D3, TRIB2, PTPRCAP, PRF1, TIMP1, RPL10, TRIM22, CST7, LRRC26, CMC1, TGFBR3, CD6, PF4, GNPTAB, YBX3, HLA-DPB1, ITK, WIPF1, PRNP, CD83, GZMA, TRAT1, H3C10, TXN, ARHGAP25, CIB1, C1QB, LGALS3, STK4, KLRG1, KLRB1, PPBP, IRF8, SPON2, PTGDS, MYC, UBC, HLA-DQA1, HLA-DRB5, RCAN3, RNF125, CAMK4, BACH2, FCGR3A, EEF1A1, TTC38, RPL13A, RPS23, LILRA4, PTDSS1, LBH, FOXP1, APP, TGFBR2, SYNE1, TBX21, PLD4, LST1, PNISR, EVL, DERL3, RPS26, CTSB, TSC22D1, LEF1, RPS27, IL7R, RASA3, RPL34, OAZ1, AIF1, GSN, IGBP1, CTSZ, TC2N, FCRLA, SRRM1, SMIM14, TBC1D10C, SERINC5, PLAUR, H3-3B, MACF1, HSP90B1, SRRM2, MZB1, SYNGR2, CD7, CD27, CEMIP2, MARCKS, RPS20, MT-ATP8, EEF2, MS4A1, LSP1, ADK, ITGA4, CISH, RHOB, LEPROTL1, PARP8, CTSC, PRKACB, WHAMM, CYLD, GZMK, APOE, FGFBP2, PTGER2, SLA2, CTSS, CD14, DDX21, IL2RB, ATM, TXNIP, ADGRG1, CAVIN2, DGKA, FYN, CD247, RCSD1, SSR4, MYOM2, CST3, HLA-C, HLA-DRA, SWAP70, GP9, THEMIS, S1PR5, NFATC2, P2RY8, SCT, CD48, ETHE1, TCL1A, FLT3LG, OSBPL8, PABPC1, CCL5, PCGF5, TRAF4, SOD2, HMOX1, RGS18, APOBEC3A, C1QA, CORO1B, GIMAP4, IL4R, FCMR, AKNA, CRIP1, CBLB, TNFRSF13C, CD68, NLRP3, RPS10, SH3YL1
Column: mmc3.xlsx-top_genes-gene
Caption: Data S2. Single-cell RNA sequencing of blood and CSF: differential expression

Paper: PMC8091032
